Paper: PMC11641531
Gene lists read by software from the paper's tables and supplementary files (Rummagene). Names were converted to human gene symbols, whatever the organism studied; row order is not kept.

Column: ijms-25-12546.nxml-Table_2-Gene_Symbol
Genes (18): CDH1, BARD1, RAD51C, BRCA2, BRCA1, MSH6, ATM, CHEK2, PTEN, NF1, BRIP1, TP53, RAD51D, PMS2, MLH1, MSH2, CDKN2A, PALB2
